Source: Rummagene, which extracts columns of genes from supplementary tables. Genes are given as human symbols even where the study used another organism, and not in the table's order.

Genes (6): CORT, CTNNBIP1, DFFA, ENO1, PEX14, PGD
Column: 1471-2407-5-161.nxml--Gene
Caption: showed that the ENO1 gene did have the strongest and most consistent effect (approximately **2**)  Effects of various cDNA constructs on cell growth after transfection into neuroblastoma and other tumour cell linesEmpty vector (control)ENO1CORTDFFAICATPEX14PGD

Paper: PMC1327688
